Gene lists read by software from the paper's tables and supplementary files (Rummagene). Names were converted to human gene symbols, whatever the organism studied; row order is not kept.

Genes (7): GFOD1 DHRS13 FOXP1 APH1B DGKG PALM ANO10
Column: nihms-1812189.pdf-6-Gene

Genes (17): CDH6 RP1L1 TRPM2 MTUS2 KCND2 CXADR ELAVL4 KCNB2 PRSS55 RAB3GAP2 DTNBP1 GIPR GGA1 NDRG1 TASOR2 KLHL2 MARCHF8
Column: NIHMS1812189-supplement-1.pdf-13-CHST11
Caption: A summary of the study population selection is provided in **Figure S1**

Genes (18): HS3ST2 KMT2C PDZRN3 ATP2C1 AHNAK2 ARHGAP31 AKNAD1 SYTL3 ACAD8 CD6 RBMX2 TLL1 PLCL2 RPH3A CSNK1G3 SERPINA3 ENKUR SPAG11B
Column: NIHMS1812189-supplement-1.pdf-14-PTPRJ
Caption: A summary of the study population selection is provided in **Figure S1**

Genes (24): NXPE3 CPNE4 TRPV4 SLC35F1 LPCAT2 VOPP1 ASIC2 TRAF3IP2 EPPIN CTBP2 SLC8A1 ATXN7 GCA CUX1 OR4X1 DIO1 PSMA6 KIAA1671 NEUROD1 ISX EDNRB HYI SPRR2A NTM
Column: NIHMS1812189-supplement-1.pdf-15-Unnamed_0
Caption: A summary of the study population selection is provided in **Figure S1**

Genes (19): ZC3H4 HYDIN DRC11 PLXNA4 SLITRK6 SOX7 KCNIP4 ARHGAP26 GRB2 MUC5B ZRANB2 ARNT2 FBXO32 FHOD3 TH OR2H1 ATP10D KAT6B OR2H2
Column: NIHMS1812189-supplement-1.pdf-16-Unnamed_0
Caption: A summary of the study population selection is provided in **Figure S1**

Genes (19): SMAP2 B4GALT5 MEIS2 MAP4K3 BCL2 DNM3 RBM5 MAML2 ADD1 OLFML1 RLIG1 ABLIM2 CORIN RCBTB2 AGPAT3 SPRY4 ZNF479 TRAM2 TACC1
Column: NIHMS1812189-supplement-1.pdf-17-Unnamed_0
Caption: A summary of the study population selection is provided in **Figure S1**

Genes (5): NNMT VWC2 CNTN4 CD47 MALSU1
Column: NIHMS1812189-supplement-1.pdf-18-TMEM204_IFT140
Caption: A summary of the study population selection is provided in **Figure S1**

Paper: PMC10289042
